Paper: PMC11179385
Gene lists read by software from the paper's tables and supplementary files (Rummagene). Names were converted to human gene symbols, whatever the organism studied; row order is not kept.

Column: med-2024-0982.nxml-Table_1-Gene_symbol
Genes (18): AKR1D1, CCL20, CLEC1B, CNDP1, CYP1A2, CYP3A4, CYP8B1, FOS, GLYAT, GYS2, HAO2, MT1F, MT1M, NAT2, RRM2, SLC22A1, SLCO1B3, SPINK1
